Source: Rummagene, which extracts columns of genes from supplementary tables. Genes are given as human symbols even where the study used another organism, and not in the table's order.

Genes (479): TRIM56, PRRC2C, SORBS3, FLNC, CIP2A, TUBB8, DPYSL3, TUBA4A, CORO1B, DDX21, TIAL1, HSP90AA1, IGF2BP2, DDX5, TPT1, UBA1, ELAVL4, KIF23, EIF3E, ACTR1A, NUP205, TNKS, BAG2, ANXA1, STAT1, H1-0, SPECC1L, CIRBP, MCM5, PAK4, ARPC1B, ITGB1, EIF2S2, RRBP1, SPATS2L, BANF1, KHDRBS3, EDC4, NUP214, PFDN4, PPP2R1A, WDR62, SEC24C, CSDE1, NSUN2, PURA, GRB7, TCEA1, MAGEA4, ZNF638, CIT, HNRNPH1, NOP56, PQBP1, CPSF3, SRP9, ZC3H7B, HMGA1, EIF3I, EIF4A1, PSMD2, TNPO2, ATXN2, SF3B2, POLR2B, HSPA9, EIF3L, NUMA1, APEX1, NOP58, MFAP1, PRMT5, TUBA1C, PYCR1, MBNL1, ATAD3A, PRPF6, RBM42, NUP93, RBMS2, EIF3M, MOV10, S100A9, PDLIM4, STAU2, DDX47, PDLIM5, DSTN, SNTB2, BRAT1, SMC3, GSPT1, TMOD3, TNPO1, DZIP1, YWHAB, PRKRA, PTBP1, FAM120A, DCTN1, RFC4, ZFP36, LPP, MEX3C, TRIP6, RPL4, PRKCA, KLC1, KHDRBS1, RC3H1, COIL, MCM4, PRMT1, RBPMS, SFPQ, YTHDF1, GNB2, HNRNPA3, RCC2, SND1, LMNB1, ATXN2L, STRAP, CFL1, APOBEC3G, ROCK1, CCT3, SLTM, IMPDH2, DHX9, PUM2, IPO8, SRSF3, PCBP1, MAEL, YARS1, TSLIG3A, POM121, EIF2A, RACK1, RANBP1, LIN28A, KPNA2, SNRPF, PPME1, CNBP, TNRC6B, RACGAP1, H1-10, PUM1, UBL4A, CTNND1, NONO, CDC73, TERT, ANXA6, FASTK, ANXA7, TRAF2, SYNE1, PARP1, FUBP3, PTBP3, PTGES3, PRPF8, MAPRE1, CBX1, SAMD4A, UBAP2L, PLEC, MACF1, TPM2, G3BP1, MEX3B, RAD21, TOMM34, METAP1, DDX50, HNRNPH3, EIF3K, ADAR, AGO2, DYRK3, MTHFD1, PARG, VASP, MAP4K4, PGAM5, SMARCA1, CCT6A, DERA, YBX1, NUP62, PHB2, FNDC3B, DCP1A, ALDH18A1, ETF1, SRSF4, LARP4, MACROH2A1, RBBP4, TCP1, KANK2, HNRNPUL1, CNN3, EIF3G, HNRNPK, SAFB, IGF2BP3, PDLIM1, DNAJA1, PAWR, RBM26, LBR, PFN1, S100A7A, EIF4B, GFPT1, CPEB1, ATAD2, RNH1, ZC3HAV1, ILF3, LSM14A, DCD, MCM7, RHOA, XRN1, EWSR1, KPNA1, NEXN, CSE1L, ACIN1, RNF214, LSM14B, ANP32E, HNRNPC, PHLDB2, DDX17, RTRAF, RPS8, SIPA1L1, YTHDF3, PABPC4, HABP4, FTSJ3, EIF2S1, MATR3, TRIM25, PFN2, RBM14, KHSRP, PKP2, EFTUD2, SRRT, DISC1, CHP1, FXR2, TXN, HNRNPA1, PPP1R18, CLIC4, OGFOD1, CDC5L, PPIP5K1, DDX19A, HNRNPA0, YBX3, EIF2AK1, CBX3, EPPK1, LARP1, ACTBL2, NUP98, CRYAB, RGPD3, FEN1, RBMS1, XRCC6, FBL, G3BP2, HELZ, PKP3, CBFB, SMARCA5, CAPRIN1, PCNA, RCC1, CPSF6, SRRM1, USP5, HNRNPD, FSCN1, FLNA, LMNA, RBM12B, EIF4E, YWHAH, U2AF1, CENPB, RALY, PRDX6, YTHDF2, DKC1, RPS14, H3-3B, CTTNBP2NL, CAP1, SMN1, CALR3, MSI1, MAGED2, DPYSL2, CALML5, CNOT12, RBFOX1, NUDC, TUBB3, NUP210, HP1BP3, NXF1, SUN1, HSPB1, LSM3, CCAR1, RIGI, CNOT1, DYNC1H1, TPM1, DHX36, DDX3X, MAPK8, PELO, DHX15, DST, IMMT, BRF1, IPO7, MKI67, FXR1, IGF2BP1, SFN, HMGB3, SRSF10, YWHAZ, PTK2, PPP1R10, SUGP2, YES1, PABPC1, TIA1, EIF4G2, CASC3, DYNLL2, MYO6, LUC7L, TUFM, SMG1, SRSF1, ATP5F1A, CTNNA2, FHL1, BAZ1B, CDK1, H2AC6, SF3B3, CKAP4, MACROH2A2, HNRNPH2, TUBB, CARHSP1, SRRM2, FLNB, PSPC1, TDRD3, SYNCRIP, KPNB1, DNAJC8, DDX6, PARP12, CPSF7, HSPD1, CCDC9B, BCLAF1, ACTR1B, RAB1A, NUFIP2, FUS, TRDMT1, CHCHD3, EIF3B, SMC4, RTCB, AKAP9, PDS5B, MSI2, YWHAQ, FMR1, RPS6KA3, HSPA1A, SORBS1, HELZ2, STIP1, MAP4, PALLD, NOSIP, CDK2, DAZAP1, DSP, EIF3A, RBMX, EIF3H, MEX3A, ZC3H7A, USP10, ELAVL1, UBAP2, CWC22, PXDNL, ILF2, PRRC2A, PCBP2, TUBB4B, LEMD3, CHORDC1, MAGED1, NTMT1, KRT18, HNRNPA2B1, EIF3D, CAPZA2, RPL14, SNRNP200, EIF3J, UPF1, SRI, IK, HMGN1, EIF4H, SMU1, ZC3H14, SYCP3, VCP, LUZP1, DDX1, MAGOHB, TRIM21, PURB, EIF3F, EIF2AK2, CSTF1, HSPA8, CELF1, PRDX1, HNRNPAB, DHX30, TUBA3C, DTX3L, KPNA6, SERBP1, HNRNPR, EIF4G1, OGG1, BAG3, MYO1C, TAF15, RFC3, HNRNPL, RSL1D1, SAFB2, TSC1, HSPA4, MSH6, ELAVL2, PDCD6IP, SLC25A5, TARDBP, EIF4A3
Column: MCO2-6-e70479-s002.xlsx-Sheet_2-Published_SG_proteome

Genes (237): FUBP1, RBM3, EIF3E, HNRNPH1, SFPQ, PUM2, EIF5A, MAP1LC3A, ALYREF, RTCA, LARP4, ILF3, ZC3HAV1, HNRNPR, EIF3D, SERBP1, RC3H1, SYNCRIP, ZFP36, AHSA1, DAZAP2, MAPK8, NUCLEOLIN, UPF1, PHB2, ANG, KPNB1, PTK2, EIF3J, NUFIP2, MCRIP2, SND1, TRAF2, XRN1, CNBP, UPF3A, EIF3G, ATP2C1, RACK1, FXR2, PUM1, USP6, HNRNPA1, KHDRBS1, OAS3, PABPC4, RBM4, DCP1B, PRKRA, STAU2, PSD3, TRIM2, DDX6, TRIM3, PAN3, HNRNPL, ELAVL4, PFN1, DDX1, MSI2, ELAVL1, HSPB1, FUBP3, CALR, EIF4A1, OGG1, DDX39B, RPS18, DHX58, HTT, TAF15, HNRNPK, OGFOD1, EIF4A3, TIA1, UPF2, G3BP2, EIF2AK2, MSI1, TIAL1, YTHDF1, CPEB3, IGF2BP2, EIF3L, PQBP1, DHX9, APOBEC3G, RPS6KA3, RBM42, HNRNPA3, GIGYF2, EIF4B, PKP1, EIF3C, EDC4, FMR1, EIF4G1, TNRC6A, SPATS2L, LARP4B, EIF4G2, EIF4A2, OAS2, QKI, CPEB4, KPNA2, EIF3I, HSPA8, CCR4, MATR3, DCP2, TNRC6B, EIF4G3, NONO, LSM12, GBP2, PABPC3, CPEB1, EIF4H, OGN, EIF4E, HNRNPAB, TARDBP, CELF1, RHOA, CYFIP2, PURB, RPL3, EIF5A2, TNPO1, HSP90AA1, SAMD4A, EIF5B, UPF3B, PKP3, ATXN2, BRF1, AGO2, CNOT8, IGF2BP1, OAS1, MEX3A, PCBP1, TDRD3, LSM14A, RNH1, EIF2S2, HOPX, HNRNPD, ILF2, FUS, RPS6, NRG2, YTHDF2, CDC37, SMG1, PURA, ZBP1, NXF1, DCP1A, EIF3B, KHSRP, HDAC6, PRKCA, IGF2BP3, MEX3B, HNRNPM, EWSR1, WDR62, CIRBP, EIF2S1, MBNL1, PFN2, EIF2S3, NPM1, EIF3M, GSPT2, FASTK, AGO1, ATXN2L, DDX5, ELAVL2, ADAR, AKAP9, CELF2, G3BP1, EIF2A, CCAR1, HNRNPC, EIF3H, YBX1, HNRNPA2B1, EIF3A, RPS19, LSM1, PAN2, EIF3F, DDX3X, HNRNPU, CASC3, GSPT1, SMN2, DAZL, RIGI, CAPRIN1, IPO8, KPNA5, LSM14B, CPEB2, USP10, ELAVL3, LIN28A, KPNA4, DYRK3, PTBP1, EIF5, PSPC1, PABPC5, PRMT1, HNRNPA0, RPS3, EDC3, PATL1, PCBP2, DHX36, STAU1, EIF3K, SMN1, RAN, FXR1, RNASEL, ETF1, ROCK1, GRB7, MCRIP1, PABPC1, DDX39A
Column: MCO2-6-e70479-s002.xlsx-Sheet_2-Unnamed_1

Genes (253): QTRT2, CFAP97, SYNCRIP, DDX3X, TRIM56, YBX1, MEX3A, H1-4, UPF2, RPL11, NYNRIN, SMG8, SLC25A5, EIF3K, POP7, FUBP3, MYCBP2, RC3H1, PCBP2, TUT7, TNPO2, SRRM2, IGF2BP1, LLPH, MBNL2, LARP1, SERBP1, CPEB1, MAPRE1, FKBP3, ESRP2, MOV10, FBRSL1, GLE1, PYM1, RBMS3, ZNF598, EIF3G, PRRC2A, FAM111B, A1CF, GTPBP1, ANKRD44, SMAP2, MKRN2, LSM12, FNDC3B, E2F4, MCU, TRIM26, R3HDM2, RNF214, PEG10, ASCC1, AHCYL2, SPG11, SMG9, CPEB4, CDC20, RPP25L, TYMS, PHLDB1, TRA2B, TRIP4, DDX19B, LARP4, ELAVL1, TUBB3, CCDC66, RC3H2, EIF3L, LGALS3BP, YTHDC2, CAPRIN1, DEPDC1B, EIF3F, ATAD3B, TRIM25, YTHDF1, FAM120C, EIF3A, PKP4, HELZ, ASCC3, LSM14A, SPOP, UPF3B, RPS6KA3, ABCF3, IPO11, PRKCD, OTUD4, MAGED1, R3HDM1, FAM120A, DAZAP1, FMR1, TDRD3, PCBP1, CLPTM1, UPF1, EIF4E, MOB2, IPO7, STRN4, HNRNPAB, CASC3, KIF1B, CAMK2G, LSM14B, MSI1, AHCYL1, ZC3H7B, EIF3E, OCRL, EIF4G3, RPS10, MKRN1, PAIP1, YTHDF2, IBTK, SMG1, LARP1B, CSDE1, G3BP2, RBMX, MCRIP2, SLC25A4, GRSF1, G3BP1, PARP12, PUM1, PRMT1, FHIP1B, RTEL1, NAP1L4, RO60, PPP6R2, USP10, TBC1D5, EIF3H, PRRC2C, PRRC2B, PATL1, EIF4A1, EIF3B, MIF4GD, TTF2, SCAPER, DHX36, TIA1, YTHDF3, C1QBP, BYSL, MEX3D, HABP4, QTRT1, EIF2A, RTCB, SND1, CAPRIN2, STAU1, EIF4B, EIF4G1, PAIP2, RBMS2, UBAP2L, MAP2K1, SPATS2L, DHX29, EIF3I, AGBL1, RBMS1, DDX6, EIF3M, RPS2, ATXN2, DZIP3, CAMK2D, RBM47, DERL1, TIAL1, SPNS1, TDRD7, PABPC4, LUZP1, EIF3C, STRAP, EIF4A2, UBAP2, ZC3HAV1, FXR2, KNTC1, PHF20, TOP3B, RBPMS, BCL2L2-PABPN1, SPTBN1, PABPC1, KHNYN, PTBP3, RTRAF, DDX1, SPATS2, ARFGEF3, EIF4G2, MSI2, PAIP2B, H2AC6, TUBA1C, ZZEF1, LARP4B, ASCC2, AHNAK, IGF2BP3, PUM2, NUFIP2, RPTOR, PAN2, IGF2BP2, ZNFX1, ATXN2L, YBX3, HDLBP, FXR1, SECISBP2, TM9SF3, AKAP1, CCNB1, DHX57, SFXN1, ATP5MG, EIF4A3, FARP1, MCRIP1, SMG6, SMARCAD1, GKAP1, SLC25A6, LTV1, PAN3, AIFM1, MAP7D3, BICC1, NFX1, TSLIG3A, TRA2A, RPS3A, ACOT8, CELF1, FHIP2A, EIF2B1, ALG13
Column: MCO2-6-e70479-s002.xlsx-Sheet_2-Unnamed_2

Genes (278): VCL, RPS14, ILF2, PFN1, ACTN3, MYO1B, HSPA5, TOP2B, PCCA, RPL27A, XRCC6, EIF4G1, RBM14, PRDX1, XPO5, KRT17, SND1, HNRNPA2B1, MYL6B, FLNB, ABCF1, ALDH18A1, SF3B1, SLC3A2, CCT5, MATR3, RPL10, DHX30, RPL13A, ANXA7, RPL19, AHCY, EZR, GSN, DDX21, RPL9, HEATR1, ACTN1, RPS27A, MMS19, CDK2, CYFIP2, NOP58, PARP1, PGK1, G6PD, TUBB3, ANXA11, PHB2, CLTC, NOP56, RRP12, SEC61A1, TCOF1, DDX18, RPS2, PKM, TOP2A, HNRNPF, KTN1, DHX36, TRAP1, FUS, H1-1, PABPC1, MYH9, PLSCR2, MTHFD1, HSP90B1, HSPA1L, RPL13, PCBP1, H2BC3, SAR1A, ABCD3, ACTN2, ANXA2, RPL11, RACK1, HNRNPH1, PDIA6, TGM2, PHGDH, ACTR3, TCP1, PLEC, COPA, EIF3A, GAPDH, HSPB1, HNRNPA0, CAV1, CCT2, MYL6, SLC25A6, MCM6, TMOD3, PDS5B, ATP5F1B, DDX3X, RPL18, NUP155, RDX, SERPINH1, MSH6, HADHA, RAN, RPL3, DKC1, PCBP2, HSPA8, HNRNPA1, PRPF8, CDK1, RPL17, AP3D1, H4C1, RNH1, ILF3, CCT4, TUBB2A, DNAJA1, HNRNPR, DDX39B, RPL14, XRCC5, RPS4X, G3BP1, PPIA, FASN, RPL8, MCM7, HSPA6, HNRNPL, CCT6A, RPL7A, HACD3, PRKDC, DHX15, MYH11, YTHDF3, IQGAP1, HNRNPD, SEC23A, DDX50, DDX5, LASP1, LDHAL6B, EIF3F, PPIB, KRT18, EIF2AK2, RPL18A, H1-2, TOP1, YBX1, TUBA1A, SRRM2, PCCB, RPL7, VIM, XPO1, NUMA1, RPL26, SEC24C, TYMS, ENO3, H1-0, DLST, MYO1C, LBR, SURF4, ATP5F1A, HNRNPM, H3C1, EIF3L, LDHB, SUMO3, BRIX1, RPS16, FLNC, DHX9, HNRNPC, RPS11, SLC25A4, RPL24, SYNCRIP, SOX13, HNRNPA3, SUMO2, TMEM33, LDHA, ACTA2, EIF3E, MCM2, VCP, CSE1L, ENO1, PSMD3, EEF1A1, HNRNPU, FSCN1, PTBP1, GART, IPO7, ELAVL1, NCAPD2, ANXA5, HNRNPH3, TUBB6, LRPPRC, MCCC1, RPN1, HSP90AB1, RPL5, PABPC4, MYH14, CAND1, GCN1, ARF5, IMPDH2, FLNA, TUFM, HNRNPK, SLC25A5, TLN1, SFXN3, EEF1A2, CFL1, ACTN4, NES, HSP90AA1, PAICS, EPPK1, EEF1G, CCT3, RPN2, PRPH, RPL23, RPS6, CYFIP1, ARF1, EEF2, MYH10, AHNAK, LMNA, RPL30, RPLP0, CCT8, RPL6, HNRNPDL, KPNB1, TUBB8, DDX17, RPS9, NONO, RPL15, EIF4A1, DYNC1H1, HSPA1A, ANXA1, RPL22, EIF4B, CAPRIN1, ARF4, RPS8, EIF3B, PC, SON, MSN, RSL1D1, CCT7, RPL4, EIF4A2, H1-6, RPS3A, TARDBP, NUP188
Column: MCO2-6-e70479-s002.xlsx-Sheet_2-Unnamed_3

Genes (811): FLNB, PSMA5, EIF3B, NPLOC4, CANX, PCYOX1, CYP51A1, TUFM, TMX2, ALDOA, FMC1, ATP5MF, PSMD14, ARHGEF2, REEP6, MATR3, SUMO3, CPSF7, RSU1, PSMC1, TCOF1, PURA, GSPT2, C1QBP, APOBEC3B, CNOT1, CAP1, RPS5, UFL1, CACYBP, PFN2, TMED7, HM13, RPL36A, IPO5, DNAJC11, DDX19A, PRKDC, NNMT, DPYSL2, STAU2, NUMA1, PRKACG, APOL2, U2AF2, ATP5MG, KPNA1, ARCN1, OCIAD1, CAND1, ARMC1, PLOD2, STX18, SNW1, H2BC17, MRPL46, COMT, RPL34, LGALS1, GALNT16, PPP1CB, MRPL22, KDELR2, NDUFAF2, SFXN3, RPL23, CHLSN, MSMO1, AQR, VDAC1, USH2A, CMC2, EEF1D, ASPH, RPS23, FUBP3, H2AC7, MTPAP, SAFB2, EIF3E, PLIN3, IFITM3, RPL8, FAR1, GFAP, ALDH18A1, UFD1, COPS3, ATL3, PGK1, NDUFA5, SUCLG2, AP3B1, SRSF2, FBL, MTCH1, CSTF3, CLTCL1, UBE2K, RAB18, GLS, DDB1, GOLT1B, BAX, CS, ARL2, ESYT1, SEC62, RAB5C, ANK2, FH, PDCD10, RPLP0, DNAJB6, MAGEA10, KIF5C, TRA2A, SMC1A, ERP44, ALYREF, PSMD13, ITPA, PPP2R5D, PDS5A, AP1M1, CRYAB, RAB1A, HDAC1, PSME1, ALDH1B1, GEMIN4, PPIC, PDHB, TPD52L2, TPD52, SSRP1, MRPL12, FASN, TMED5, SUN2, XRCC6, COPG1, EIF3D, CD109, APOBEC3H, RAB5B, DHX9, SCFD1, DDX39A, SF3B4, DAGLB, MMS19, PRDX2, PTRH2, LONP1, NCLN, AHSA1, SEC13, MOV10, MAGEC1, SRP72, MYL6, TNPO3, TUBB8B, CLTA, IMMT, SF3A3, MTHFD1L, OXSR1, NOP58, SNU13, CALU, SRP68, PPP2R2A, ABCD3, ECH1, NIBAN2, EIF2S3, TPR, FLII, RBMX, P3H3, DDX39B, NDUFB10, COPS8, ATXN10, TRAP1, MACROH2A1, CIAO2B, SPC25, SLC7A5, TEX10, FAF2, RFC4, POLR2B, MAGOHB, SLC25A6, LDHB, EIF3F, FEN1, PPP1CC, KIF11, PSMD8, LARP1, PRRC2A, DDX1, DPY19L1, SDHA, SEC24C, HEATR1, CAD, AIMP2, DDX50, PRKRA, LRRC59, ARF1, AAGAB, YIF1A, MTOR, MRPL58, STX7, NSDHL, DAP3, MAN1B1, SF3B1, H3C14, PICALM, TMEM70, RTN4, ATG3, YKT6, MCU, RFC3, TTN, NDRG1, PPP1CA, CYB5R3, H2BC12L, HNRNPH3, TWF1, PSMD6, UBE2S, RAB5A, RAB32, TFAM, SPR, HSDL2, ATP5F1C, GPAA1, MAN2A1, HNRNPM, ATP5PD, TUBB8, PRDX6, NF1, DCTN1, ATL2, RAB3B, H2AZ2, DNM2, NAT10, EIF4G1, DHRS2, RPL38, IDH3A, OGDH, SF3B2, LMNB1, CAPZA2, SPCS2, DDX6, PELP1, RTCB, XRCC5, XPO5, TBCD, PCNA, EEF1A1, HSP90AB1, VDAC3, OTUB1, SRPRB, OPA1, ZFHX3, EIF2A, RIC8A, RPL12, DNM1, NUDC, AFG3L2, GNG12, VDAC2, AIFM2, PPP2R5E, EXOC8, EIF4A3, PARD3, XPO1, MT-ND1, HSD17B10, CUL4A, RPN2, ECHS1, DHX29, UBAP2L, ARL8A, IPO8, CSDE1, DHCR7, PIGK, EIF2S1, PSME2, PTPRD, IPO4, DECR1, ENO1, DNAJC9, SCP2, RFC5, CHERP, PDS5B, KIFC1, MYL9, LPCAT1, SMC2, LMAN2, RAP1GDS1, H1-2, GET4, RAB7A, DDX42, SEPTIN2, ETFA, AP3D1, SRSF3, ISOC2, LAMP2, APOOL, USP9X, TOP2A, VAPB, COPB2, EIF3M, ACAD9, TMEM126A, RPA1, CORO7, PREB, MCM7, RANBP2, SLC25A3, PRKCI, TOMM70, CLASP2, DDOST, HMOX2, TECR, SIN3A, CBX3, PRDX3, STIP1, ARL8B, HDAC2, IPO7, FILIP1L, AKAP8, INF2, MRPS23, RAB21, SRP54, PRDX1, SUCLG1, SQLE, DNM1L, NDUFV2, RMND1, UQCRQ, MYH11, ETFB, SMC3, DHX30, H2BC9, PHB2, MDH2, CPOX, RDH11, HNRNPH2, EMC3, CYC1, QPCTL, MSH2, PDHA1, RAB1B, GOT2, YWHAZ, NDUFV1, ILF2, MCCC2, SERBP1, MRPL37, ANKHD1, ATP5PO, MCM3, MPDU1, SLC25A22, RSF1, KPNA3, RPL32, ARF5, RNH1, TRIP13, EDC4, P4HB, UMPS, IPO11, DNAJB1, IQGAP3, BCCIP, DYNC1H1, SLTM, SNX1, PALLD, FXR2, FXR1, H2AX, DAG1, KPNA4, MLEC, TIMM50, NDUFA9, BMAL2, H2AC21, CLPTM1, PPP2CA, CNN2, CHCHD3, PSIP1, KIF5B, WASF2, AP1S1, MRPS7, COPE, PYCR2, AIFM1, STAT3, HSP90AA1, PSMD1, PPA1, UQCRFS1, BPNT2, MRPL39, NUP93, CISD2, MACF1, CKAP5, GPD2, VKORC1L1, GBA1, RPL10, PSPC1, ACTN4, EIF3C, ACP1, TM9SF2, SFXN1, EPHX1, ERLIN1, NCKAP1, KNTC1, TRAM1, MTA2, BAG2, MAGT1, TRIP6, NDUFV3, API5, LNPEP, MLH1, KPNB1, EIF2B4, MRPL17, SAR1A, EEF1B2, LSM14A, TGM2, ARF4, ALDH2, ATP2A2, NDUFS3, CUL4B, CFL1, GPS1, FDXR, PPP2R5C, KIF4A, RPL4, NCAPH, DNAAF5, ATAD3A, ZW10, HAT1, MRPL13, AGK, ME2, MT-CO2, CPNE3, RACK1, LIG1, RANGAP1, NAP1L4, FERMT2, U2AF1, CHTOP, GEMIN5, SNX2, PBXIP1, RALY, CYB5B, ATP6AP2, CD151, SPC24, CAPN1, PGRMC2, PAK1, SHMT2, DDX3X, ACO2, PSMC3, NPM1, DHCR24, CRIP2, H3-7, MAN1A1, HNRNPUL1, RCN2, MTHFD2, TIGAR, TOP1, GNB1, CNN3, TSLIG3A, MRPL49, KPNA5, RRP12, CDK2, APMAP, IPO9, PABPC4, LACTB, DNAJA2, DLD, MAP2K1, PTBP1, EXOC4, DNAJA1, DLAT, SRSF6, CNTNAP1, SLC25A10, HSPB1, HSD17B12, OAT, UBA1, MIMS1, PLIN2, PYCR1, MTCH2, GSDMD, COX5B, GOLGB1, NAP1L1, TUBB6, KDELR1, MAP1B, ECHDC1, ATP5F1A, NSUN2, MSH6, EIF4A1, MRPS31, ECPAS, MAGEA4, RBM4, RAB10, SYMPK, NOL6, RAB3A, GMPS, FHL1, PSMD12, HSD17B4, POR, HNRNPC, TMCO1, PSMD11, RER1, VMP1, HNRNPF, DRG1, ANP32E, EIF4E, PITPNB, DYNLL1, YARS1, UBE2N, HACD3, PGRMC1, ACACA, PCYOX1L, NDUFA12, PCK2, PDCD6IP, TNPO1, CDS2, KIF5A, PNPT1, CTSB, MYH9, P4HA2, SLC25A4, BTAF1, CORO1C, PCBP1, ARFGEF1, ADAR, MAGEC3, DDX47, SNAP91, BCAP31, SLC25A5, EIF3L, PES1, HSPD1, DPM1, CYRIB, ACTN1, APEX1, MYH14, RAB34, RFC2, AP1G1, OSBP, EIF4A2, MTX2, RHOG, NME2, COPB1, NDUFS1, MOB1B, STT3B, VCL, MRPL23, PPP2R1A, SNX8, MRPL19, STAT1, CLASP1, SRSF5, RCN1, GRHPR, RFC1, MARCHF5, DEK, PUF60, FLOT2, HMGB1, QSOX2, TMED2, SF3A2, CMC1, NUBP2, CHCHD6, HSPA9, FAM162A, NCSTN, WDR43, PHB1, GNB4, ALDH7A1, IGF2BP2, H2AC20, TSFM, PURB, FAM114A1, DYNC1LI1, CAT, DLST, HNRNPH1, CCT6B, STX5, NNT, ETF1, PPIA, SRSF1, MKI67, CLPX, FAM120A, DMD, GAR1, EIF5A, SRSF7, NDC1, TOMM40, LUC7L, ZFPL1, NOP56, EPPK1, FSCN1, ANXA7, CCAR2, SURF4, C8orf82, TOP2B, HACL2, GLUD1, GCN1, NCAPD2, SKP1, SCYL1, UQCRC2, MAGEB2, GNB2, KPNA2, RBM14, RPS27A, NME1, EDIL3, COPZ1, CLTC, NDUFS2, EMC2, GSPT1, HIP1R, RPL5, H1-1, NRBP1, DNAJC10, UBR4, TOMM34, ATP5F1D, EIF3I, DDX20, ATP2A3, GOLGA2, CHD4, H3-3B, UQCRC1, MACROH2A2, USO1, AGPS, DNAJC7, DDX3Y, MRPS25, NOMO2, ATP5F1B, CHD5, SLIRP, LBR, COX5A, ATP6V1D, MAGEA1, NOC2L, EEF1G, EIF4G3, UBXN4, TRIO, EPRS1, HADHB, HNRNPL, LSM12, ECI1, SNX12, FBXL18, ACTR1A, FDFT1, SEC31A, PDCD6, PXMP2, FHL2, ATL1, KPNA6, SNX3, TLN1, MTHFD1, TMX1, HUWE1, BZW2, LAMTOR1, EIF2AK2, RPL18A, PGAM5, LSS, ERLIN2, MRPS26, PRKAG1, FASTKD4, AP2B1, PRMT1, FLNC, HNRNPDL, LNPK, SNRPD3, PDCL3, DDX21, PSMD7, DNAJA3, DDX5, HADHA, DERL1, LRP1, PSMD2
Column: MCO2-6-e70479-s002.xlsx-Sheet_2-Unnamed_4

Paper: PMC12598499
